Paper: PMC6354895
Gene lists read by software from the paper's tables and supplementary files (Rummagene). Names were converted to human gene symbols, whatever the organism studied; row order is not kept.

Column: AFHS1804-1098.nxml--Unnamed_3
Caption: Close matching for cleft type and use of feeding obturators between study groups were achieved(**Table 1**)  Matching of study groupsParticipant numberC18C5C14C15C24C2C3C22C7C17C21C23
Genes (8): BBS9, C2, C3, C5, C7, NUCLEOLIN, PLAC8, TBL1XR1
